Gene lists read by software from the paper's tables and supplementary files (Rummagene). Names were converted to human gene symbols, whatever the organism studied; row order is not kept.

Genes (9): SP3 SP1 SP4 SP8 SP5 SP9 SP2 SP7 SP6
Column: pone.0115274.s006.docx-0-Unnamed_0
Caption: attributes that led local midwives to correctly infer the ethnic profile of the SP (**S1 Table**)  Validation exercise to assess whether midwives correctly inferred the ethnicity of the SPs.(DOCX)  Click here for additional data file

Paper: PMC4324646
